Paper: PMC10327220 (part 5 of 11)
Gene lists read by software from the paper's tables and supplementary files (Rummagene). Names were converted to human gene symbols, whatever the organism studied; row order is not kept.

Column: media-2.xlsx-Table_S3-Basal
Caption: in each subtype. Complete lists of genes and their frequencies are provided in the **Supplementary Table S1**
Genes (2495): CCDC166, OTOP1, PNMA6E, HAO1, IAPP, KLK4, FRG2B, TPD52L3, PRAMEF8, OR8G3, CD5L, RASGRF1, KRT3, H2BC13, C8orf74, ATE1, RTP1, TMEM151A, KRT16, C6orf15, RPL10L, CIBAR2, KRTAP1-5, H4C7, OLIG2, NEK2, GDAP2, OR10P1, KRT4, ACCSL, SMC1B, IFI6, CYP11B1, IFNL3, SPATA31E1, POU3F4, CRISP1, DEFB105A, PI3, OR52K1, COL9A1, TMEM202, KIF14, FUT7, CRISP2, SPO11, TNP1, NPY, RAX, DHDH, IFNA10, INSL6, MT1B, OOSP2, H3Y2, TCL1B, SLC25A47, CHRDL2, MESP2, LCE2A, OR5H1, DPEP1, LGR5, OR52M1, CST2, CTXN3, FEZF1, CD8B2, OR10Z1, ESPNL, FGF9, OR5AU1, CELA1, H4C5, SLC34A1, CNTN6, NUTM2E, CLDN9, SEMA5B, OR7D4, GJD3, PHGDH, OASL, BPIFA2, CYP27C1, FXYD7, IL21, H2AC18, OR10A4, HRH3, ARSF, OR2K2, PLET1, NMU, PITX1, C2orf78, SOX3, PNMA5, SLC9A4, APLP1, KISS1R, OR52E5, LRFN2, IGSF23, ALX3, KIF1A, KIFC2, OR3A3, FAM25C, SKOR2, OR2D3, CEMIP, OR6K6, CRTAC1, OR51I2, OR1A2, FOXC1, GATA5, OR5W2, ELAVL3, DLGAP3, PPP2R2C, MARCHF4, TPX2, FSHB, KRTAP16-1, ORM1, OR8H1, TRIM64C, LY6G6D, UGT1A9, GSTA1, ABCA4, GPR52, FABP12, POU3F2, CGA, CST1, DEFB123, TBC1D3H, GPR149, DYDC2, CRYM, BEND4, TRIML1, MAP7D2, OR4F17, OR11H2, RTL1, GTSE1, KREMEN2, ZIC2, POMC, DNAH17, CUZD1, FBXO39, DEFB103A, IGFL1, SLC5A8, LEMD1, OR5I1, SCEL, POTEC, CALCB, ETDB, LCE1E, OR4L1, RFLNA, UGT2A3, KRTAP4-1, IGF2BP3, CDK5R2, DEFB103B, GPR84, PAX2, PNOC, PDC, R3HDML, TGIF2LX, TAS1R2, CHST4, CD1A, OR5B17, OR4K17, LRRC14B, HTR2C, CMPK2, OR5K3, KRTAP5-7, FMO3, H2AC20, BMAL2, OPALIN, OR8J2, HMSD, KRTAP10-3, KCNK18, PRL, EPYC, ACSBG1, BSX, RBP3, KRTAP19-1, GH2, CRYGA, PMP2, GGTLC2, EGR4, OR2I1, BARHL2, GPR148, RNF182, SNORC, HNRNPCL3, SPRR1B, SALL3, LANCL2, PRAMEF14, ZNF726, GNAT1, MAGEA10, H4C1, KLK12, FGFBP1, CDX4, KCNA5, HNRNPCL4, CDRT15L2, OR51T1, CCDC185, PLA2G2A, HSD3B2, CPN1, BPIFB6, ENPP3, RUMY3, POTEB2, ZFP42, ZBED2, MOG, FAM181B, RDM1, TMEM174, INS, KCNJ6, SLC28A1, CCDC60, CELF4, NELL1, BRINP2, MMP13, FAM135B, OR4D1, SLC6A19, TPSD1, FTHL17, ITLN2, TBX20, USP17L15, FAM133A, TRIM15, GARIN1B, CCNB2, DEFA1, RGS8, CHP2, SKA3, SULT1B1, OR51A4, SLC24A2, NKX2-3, C12orf71, TEX36, PABPC1L2B, OR51V1, SLC5A5, C7orf33, RNF224, PIWIL3, CD80, IL4I1, KRTAP21-2, CEACAM6, ZNF367, RNASE10, PANX3, PLPP4, OR6B2, EVX1, SLC30A8, DEFB128, KRTAP2-3, ZNF469, GOLGA6L2, CTSE, RGSL1, INSM1, LCE5A, CNIH2, TMEFF1, VCX3B, ONECUT3, OR6C74, DPPA5, RTBDN, MDGA2, PLSCR5, SKA1, CCNP, CEP55, UGT2B7, MYBPC3, TMSB15B, OR5T2, PRDM9, H1-4, LGALS13, F7, NEU2, PRSS48, UTS2, BLM, CYP2C18, FOXE3, CLRN1, UCN3, CACNG8, GDF2, BARX1, HORMAD1, PRR19, PRR18, KIF20A, JAKMIP2, TEX15, OTX2, CD1E, MMP20, PRM1, FOXG1, TNFSF15, ROS1, PHEX, SPATA21, CGB3, B3GNT6, MBL2, PCDH20, RXFP3, COCH, NPHS2, KRTAP13-3, OR2W1, HMGB4, OR14J1, PTPRN, PSMA8, CSAG1, ITPKA, SLC38A5, RBFOX3, CXorf49B, NEUROG2, CFHR4, OR8D4, SLITRK1, RGS21, KRT85, PAQR6, CLEC4M, CAPNS2, CRYBA2, TMEM82, OR4F3, SPATA31A6, HES6, NETO1, EYA4, OR2M7, KRT6C, KRTAP12-4, VIL1, PRR11, LMO1, KLF17, FAM163B, KIRREL2, KRT86, TMEM191B, KRTAP10-8, ACTL7A, TMEM225, SIGLEC12, RHOXF2B, OTX1, TRIM77, MAGEB18, DEPDC1B, TBX22, CA9, SERPINB12, TDRD12, AKAP14, TPTE, IL22, TREML2, REG4, GARIN6, NLRP9, OTP, PIF1, VNN1, CSF2, KLHL38, KPNA7, HCN2, CASP14, HES3, OR4E1, OBP2B, KLK14, OLIG1, IFNL4, PRAMEF2, IBSP, IQCF5, HDGFL1, TSGA10IP, KDM4F, DDC, LMNB1, EPGN, LYPD1, KIF2B, FSTL5, RNF17, MUC2, OR51G2, SMCP, PIRT, GPR139, STEAP1B, LCE6A, ANKRD66, GML, CLEC5A, DEFB126, IFNB1, FBXL13, MLC1, RTL4, REG3A, PRR20G, GPR171, LPO, GRM8, FGF5, RHOXF2, HMGA2, GRM4, CXCL11, GABRR3, NEUROG1, H2AC19, IRS4, MUSK, SP8, PRAMEF5, HMX1, CDCA3, ZAN, LRRC55, EPPIN, C1QL1, MPZ, FOXJ1, H2BC6, GAST, H2AB2, OR2AG2, SPATA16, LCTL, ZNF280A, LYZL2, AMY1A, TRIM43, AARD, FAM216B, PNLIPRP2, FOXI3, RUMY4, NXPH4, CAMK2N2, C1QL4, ACP7, OR8G5, SCRT2, SPATA31A1, CASR, PAGE2B, CDX2, MELK, RFX4, FAM9B, ERFE, SEMG2, CACNA1E, FABP6, SMCO3, MUC16, CCDC192, P2RX3, PSPH, HS3ST6, IL13RA2, MAGEA2, GIMD1, CHAT, NCAN, KRT71, FOXD4L3, KRT2, GABRA3, HKDC1, TAFA4, PBK, OR5B2, GALNT13, POTEA, DCX, CPNE9, HBQ1, SPATA31A7, UNC80, RRM2, PGLYRP1, ARL14, VWC2, NANOGNB, TRIML2, TBC1D3E, PPIAL4E, KIF2C, MROH9, UNC5D, LCE3E, LRRC15, PNPLA1, OR6M1, HDAC9, TMEM158, PADI1, PPP4R3C, NBPF4, CLDN6, SLC1A6, CARMIL2, RPS10-NUDT3, HTN3, TIFAB, RBPJL, INSYN2A, FGFR3, NCAPH, SCN10A, GZMB, OR2S2, SLC2A6, SLC2A2, CSH1, OR2T2, OR1D5, ZNF560, KCNJ4, CRNN, MYBL2, COL10A1, H4C13, F2, ERMN, GJA10, KRTAP4-11, PROZ, PRM2, KCNJ10, C21orf140, EDN2, ZNF735, GPR19, TCP11X1, ADGRG2, NIPAL4, CPA4, LINGO3, OR2T11, MAGEB16, NPTX2, ELOA2, SPACA3, GRK1, WNT10A, OR2T12, TMPRSS15, OR10A7, MLN, RDH12, VSTM2L, TXNDC8, RXFP4, ACER1, DEFB129, F12, CWH43, OR8D1, ATP4B, BIRC7, GABRG2, BRME1, VSTM2B, C4orf17, RPRM, H1-3, AGXT2, CENPW, H4C4, CXCR5, F5, ADAMTS19, TRIM49D1, KNG1, CST6, OR4K13, MBD3L3, SRD5A2, SULT2A1, C19orf81, GALP, UBE2C, H2BC7, CTAG2, H4C14, TMSB15A, H2BW1, RHEX, ZNF705D, CELA3B, OR5M11, NXF2, SGO1, CABP7, OR10Q1, DEFB1, ECEL1, TMEM271, LTA, DEFB4A, H2BC17, GUCA2A, CR2, BICDL1, DLX5, ASZ1, DMBT1, VCX3A, SEPTIN14, CBY2, SOCS1, FGFR4, SPANXA2, SLC52A1, TYRP1, BTBD16, HOXC11, TRIM64B, GPR33, GALNTL5, LINGO4, DSC2, KCNE5, LHX9, GJD4, TMEM270, ZWINT, LAD1, OR8B4, TCHHL1, PDCD1, SLCO1B3, LCE3D, PRSS38, L1CAM, IFNG, KRTAP19-7, SLC17A1, LDHC, CXCL10, OR4M2B, LCN2, NEFM, PCDH8, TAS2R7, IGFBPL1, TPRX1, DEFA3, NFE2, CFC1B, PCDHA7, UPK1A, GUCA1C, DUX4, COL11A1, DMBX1, OR8G1, TUNAR, LHFPL4, SOHLH2, NLRP10, VCX, KRTAP10-7, OR4D5, GFY, SSX2B, ATP12A, KRT73, VAX1, GPC5, ZC3H11B, CNMD, OR2H1, EOMES, OPRD1, GUCA1A, OR6C6, CLDN25, PLG, HRK, H2BC9, SLC15A1, GJB6, S100A7A, ATCAY, NPVF, TFF2, SATL1, RAET1L, TNP2, MAGEA6, KRTAP10-9, SLC7A11, RALYL, GPR151, OR10J1, SYCN, HAPLN1, GPHB5, DEFA6, LOC107983987, CBLN2, TAS2R1, S100A9, SPDYC, PABPC1L2A, CST4, HOXB9, SLC35G4, OR5AK2, GBA3, ADAMDEC1, SLC6A18, XAGE2, OR10D3, SPMAP2L, FAM47B, GLT6D1, SUN5, PRB3, SYCP1, SPANXN5, GRM2, KRTAP4-6, SCUBE3, GAGE1, KRTAP10-4, OTOS, OR52E6, ZNF722, NKX6-3, UGT1A6, BSND, MBD3L2, RETN, FAM9C, OR4F6, AUNIP, LIM2, MSLN, CALCA, BTBD18, WNT1, GOLGA6L22, C2CD4D, OR10AG1, PCSK9, VSTM5, CLDN14, KIAA0319, ALPG, EZHIP, UROC1, FBN2, ELSPBP1, CLEC18A, GJD2, CRYGB, XKR3, TBC1D3, RIMBP3, SPANXC, H3C11, DCAF8L1, EPHA8, ASF1B, STRA8, EZH2, HMX2, DPP10, UGT1A4, H3C15, SPEM1, LRIT2, INSL4, LRGUK, CBX2, ERN2, OR8A1, MFAP2, GSTA5, OLFM4, PRAC1, GPR26, LGSN, TAC3, KRT77, CERS3, PLB1, ICOS, CNGB1, KIR3DL3, VHLL, CCNI2, SHC4, OR52E4, OR1I1, OR13C3, C1orf105, GABRG3, CTXN1, OR5M9, OR7G2, HAGHL, THEM5, OR51F2, MT3, AQP2, CROCC2, TEX101, DRAXIN, LHX8, MOXD1, USH1C, SLITRK3, OR14I1, CLDN2, BHLHA15, SEC61G, PON1, GAGE2E, VGLL1, ORC1, NKX2-5, H2BC12L, OR4C6, GAGE2A, DRD5, CNR2, NPS, AQP12B, CLIC3, POU5F2, KLHDC8A, MCF2, MAGEB6B, MIXL1, OR56A1, SLC6A5, CDC6, ERAS, SUMF2, OR4K15, GPRIN1, OR4Q3, C2CD4A, OR6K3, HTR3E, PRSS33, RGS7, PRAMEF19, DLX3, H2BW2, BECN2, IFNL2, TTC24, WT1, OIT3, TMEM132E, SLC13A3, HAND1, CLPSL1, FANCI, LRP8, UNC93A, FOXR2, GFRA3, CREB3L3, RPTN, AMY2A, TEX13B, ANKS4B, PSG3, CILP2, ISG15, SP7, OR52N5, PFN3, KCNK5, TMIGD1, KRTAP20-4, SLCO6A1, KCNG2, CNGA2, DEFB110, A2ML1, PGBD5, E2F1, OR2T3, KCNG3, ADGRB1, ASIC5, VPREB3, MAGEC1, NKX2-4, PRKCG, MATN1, EXD1, SI, PTTG1, PAGE4, KLHL34, KRT31, TPTE2, IL22RA2, F8A2, CSN3, PRR35, PRAME, SELENOV, HASPIN, CXCL17, HPCAL4, TAAR2, ANKRD34B, PRDM14, CDK1, MC2R, MS4A10, SMIM45, OR13C9, LHX5, TBC1D3I, MAJIN, GAL3ST2, PCLAF, TAS2R16, DCHS2, CFAP74, ADGRF4, S100G, SBSN, DIAPH3, C12orf56, MUC12, SPRR2E, CSMD3, TAS2R38, RAMP1, TLX3, MC4R, LYPD2, KPLCE, DLGAP5, IRF4, CT45A3, TMEM132D, DAZL, CFAP95, CDC25C, GRID2, OR10A5, PGLYRP3, TMEM179, TREML4, DEFB116, OR1F1, F11, H2AC21, BHLHA9, OR7G3, C1orf141, CFC1, FAM131C, SP9, TRIM60, SLC12A1, BCL2A1, KLRG2, OR13C4, PRAMEF1, RHO, ELAVL2, SLC2A14, FAM25A, FXYD4, KRTAP9-4, IL12B, OR6C76, QRICH2, COMP, OR7G1, NR2E1, HSFY1, CYLC1, SLC24A5, GNG4, ATP6V1G3, EPHX4, RTP2, SDR9C7, MCM4, KRTAP3-1, RNASE9, VRTN, AMTN, LEFTY2, KRTDAP, ZNF474, ULBP2, B3GNT7, KRTAP19-2, CLTRN, SPRR2D, OR5T1, CA6, NUSAP1, SPACDR, ANKRD60, HBE1, KRTAP21-3, SAMD7, UBTFL1, CCK, BRINP3, ATP10B, SUMO4, PCSK1N, KIF23, OR2T5, C4orf51, KPRP, GRIN2C, PAX7, ART3, FABP7, TMEM278, DDX53, PRR23C, HOXA11, WFDC11, TNFSF18, H4C3, OR5BS1, PPM1E, SPEM2, PPIAL4G, NFILZ, FCGR2A, NBPF6, ATP4A, KRT82, DEFB134, H4C15, SQLE, OR8K1, SCGB1D1, OAS1, OR1N1, RHCG, IGFL4, GJB2, H2AC14, LHX3, NPSR1, OR9I1, GLP1R, CCDC198, ADGRE3, CFAP141, IL5RA, DSG1, CLPS, CARD18, KRTAP5-11, MX1, MKI67, HOXC12, AURKA, OR4X2, CHD5, HOXB13, OPRK1, SSX3, TRAT1, ADAMTS20, TBC1D21, OR8B8, PADI3, NPPB, HSD17B6, OR2G2, AQP12A, SPINT4, CNTNAP4, SLC17A2, TRIM67, IL36B, OTOL1, S100A7, CCR8, BHLHE22, KRTAP5-6, SEBOX, WNT7A, MAGEA9, AMY1C, IL21R, H3C13, PRAMEF9, OR2G6, CRISP3, RPS4Y2, SHH, SLC18A3, TTLL2, C19orf33, VN1R4, ANLN, S100A8, OR9A2, KCNK9, MEPE, VWA5B2, HMX3, AIM2, OR13H1, SERPINB13, MAGEB10, ZAR1L, RGS9BP, TRPA1, SOX11, LY6L, SLC17A8, EN2, OR2T1, PRAMEF18, UGT2B10, LRRN4, PATE1, KRT81, SHISA3, CPB2, GUCA2B, ZNF177, H2BC11, DEFB114, NPFFR1, CLEC6A, LEUTX, OR2AJ1, MGAT4D, DRD3, LIPF, DCAF12L1, SPMIP9, ALPI, DEFB112, OR10W1, CTAG1B, OR7C2, GSX1, LIN28B, CHRNA6, POLQ, MBD3L5, GZMK, TDRD9, LOC102723451, RGPD2, SEMG1, VCY1B, CCR4, ACAN, GRM5, FOXD3, H2AP, OR5H2, OR5B12, P3R3URF-PIK3R3, OR4A47, FNDC1, H2BC10, CCNE2, CALN1, IFI27, RSAD2, MATN3, SOX1, TBC1D3K, LCN1, CCNA1, FGG, LY6D, COL26A1, KRTAP9-7, S100P, SLC17A4, KRTAP12-2, DEPDC1, PAGE3, SPRR2G, GSC2, PCP4, PDE6H, MYCN, KLK9, MAGEC2, SLC22A31, APOH, CHRNA9, PLPPR3, OR6B3, PRG2, PRR9, KRT33B, IL37, LHFPL3, LCE1B, RYR2, GDPD2, CPLX4, CT45A1, GATA4, NPHS1, TBC1D28, CLEC2A, C4BPA, AOC1, UMODL1, VMO1, GUCY2F, ZIC3, TK1, POU3F3, OR10T2, DEFB113, KRTAP17-1, FGF21, SCRG1, OR2B3, OR5D16, APOC4, ITPRID1, LHX2, OR11G2, ACTL7B, UNC13A, KCNB2, TNFRSF13B, MAGEA3, MAGEA9B, IFNL1, UGT3A2, ZP4, MAGEA4, FOXL2NB, SIX6, CGB2, PRAMEF33, GRIK2, ACTRT1, BMP15, TRPV4, OR1S2, UGT2A1, IZUMO2, SSX4, DKK4, LCE4A, H2BC14, ZIM3, LSAMP, FABP1, JAKMIP1, DEFA5, CRACD, HEPHL1, OR2T7, DYDC1, KIF15, PLA2G2F, TEX28, SLC10A2, ZNF679, SMIM28, OR1N2, ANKRD63, MAGEB3, CCL1, KRT20, CCNE1, TRPC7, RIT2, MKRN3, MTNR1B, SPATA19, ONECUT2, OGDHL, DNER, PADI6, DEFB136, GPR12, PAX5, CEACAM18, TROAP, TMEM145, ADCY8, EFNA2, MNX1, SMIM34, CHST6, ESX1, KRTAP13-1, CLEC18C, CIMIP2C, TSPY4, CYP27B1, KRTAP20-1, PAEP, OR2M2, GPR15LG, ITIH6, PPP1R17, USP26, ESM1, H3C8, CCL17, OR10H3, CYP21A2, DDN, MAGEB1, USP17L4, TAGLN3, GLRA2, SERPINA12, C11orf86, ZNF479, MS4A1, SPMIP7, PRSS2, NYX, SLC13A1, GPX6, OR1L6, SPC24, REG1B, UGT1A8, CFAP47, KRTAP5-2, RTN4RL2, TTLL8, OR1L3, OR9A4, GABBR2, SMIM36, IL17A, COL20A1, PNMA3, SERPINB7, OR4C46, IL36RN, CLDN10, DEFB124, OR52N2, OC90, CD177, KRTAP4-9, TENT5D, C1QL2, PCSK1, OR7A10, SERPINB2, GABRB1, FOXH1, OR2T29, H3C10, TUBB3, MS4A15, FUT5, TINCR, NOL4, ZNF675, COL6A5, PRSS56, VCY, FGFR2, PYDC2, SEC14L4, SLC6A15, TEKT1, IQCF2, COL2A1, RPRML, SEC14L6, SMIM43, TAF11L12, CABS1, BHLHE23, DRC7, IQGAP3, DEFB4B, KRT12, CDHR2, TGM7, H3Y1, TBC1D3C, IQCF3, BPIFB4, RSPO4, CA1, DCANP1, RSPH6A, PRPS1L1, MTFR2, ALKAL1, AHSG, SOX21, KRTAP9-9, CYP2W1, F13B, NCAPG, IFNA7, PLA2G2D, SUPT20HL2, C2orf80, SALL4, MAGEA11, PATE3, PDHA2, IGLON5, BPIFB1, PDYN, H2AC7, OR4N2, OTOG, LOC102724652, KRTAP20-3, DDX4, H2BC18, IFNA21, FIGLA, GTSF1L, KIR2DL4, OR2AE1, XDH, BARHL1, FANCA, SERPINB10, TAS1R3, HJURP, HOXC13, WFDC12, CHST8, FZD9, FCAMR, TDRD1, PAGE1, TRIM9, TLCD1, PHKG1, NKX3-2, GABRQ, DEFB118, FBXW10, LAIR2, PLEKHF1, TFAP2E, POU6F2, SYT10, NR5A1, NPW, PRAMEF11, NOBOX, KRTAP19-5, SLC26A9, OR14A16, IL1R2, UBE2NL, PGLYRP4, OR1J1, TMEM171, TBPL2, CSH2, LORICRIN, TMEM95, CGB8, SSTR3, SPANXN4, OR11H12, CDCA8, CRCT1, USP17L13, PDCL2, LCT, HGFAC, RTKN2, CHST1, RFPL1, ODAM, TRPM8, CHIA, NCCRP1, MAST1, FGF3, POU4F2, CIB4, QRFPR, PLEKHG7, B4GALNT1, OR2T35, MAGEA1, GPHA2, BPIFA1, NKX2-1, BATF2, CENPVL3, CDH2, PRSS58, TRIM43B, TUBA3C, KLF1, TLX1, EPHA7, GSTA2, CDKN2A, SLC6A13, GAPDHS, KRT83, H3C7, FFAR1, MAGEB4, OR2H2, SLC6A11, GOLGA6L1, ARL9, ERVV-1, LYZL1, H3C1, PLA2G2E, ENTREP2, OR12D3, ULBP1, QPCT, OR52E8, OR4C5, MAB21L4, LIX1, OR2AP1, EXO1, ARRDC5, GPR119, SERPINC1, SLIT1, SAPCD2, KRT78, SELL, FZD10, SPANXB1, MC3R, CRYAA, NPPC, FCRL4, SERPINB3, C1QTNF4, CNTNAP2, DPYSL5, KRTAP19-3, BPIFB3, AGT, LCE3C, PNMA6F, SLC6A7, OR6C65, DRGX, UBE2T, KRTAP5-8, C10orf53, RBP2, CCDC172, SYT5, BLK, STARD6, TICRR, DAOA, BMP10, CCL19, KRTAP1-4, KRTAP10-10, ZP2, RCOR2, KRTAP19-8, PRAMEF20, OR5D3, PBOV1, OR12D2, GRXCR1, NKAIN1, SPDYE8, C1orf94, SYNGR3, PRB2, TAAR9, FGF19, WFDC5, LRTM2, KHDC1L, ACBD7, PGPEP1L, MMP8, KRTAP4-12, H3C14, FOXD4L6, INSL5, ETV7, HLA-DQB2, TCP11, SLC17A6, CDH19, SULT1E1, SAGE1, EPHX3, LAMB4, OR1D2, CSHL1, OBP2A, COL19A1, XKR7, FMR1NB, UCMA, SLC10A4, TAS2R46, OR3A2, NKX2-2, NLRP7, KLK1, KRT33A, OR2T10, ZBTB32, ANKUB1, OR13C8, PDX1, AMY1B, LYPD5, KCNK17, MAPK4, NT5DC4, GNAT2, P3R3URF, CACNG2, APOBEC3B, KRTAP19-6, SLC7A5, MAPK8IP2, ISL2, SHISA8, SLURP1, SERPINB11, KRTAP9-8, MMP12, SEPTIN3, FGF23, APOC3, PRR32, BIRC5, POTEB3, SPIC, KIF18B, APCS, TAS2R50, CDC45, FRG2, ALKAL2, H4C12, IGSF11, KRT38, WFDC6, SLC39A12, HTR1D, PAGE2, STIL, APOBEC1, KCNG1, NEFL, AMBN, FAM24A, CXCL9, RAD21L1, MBD3L1, DSPP, UHRF1, TH, GJB4, OR12D1, TDRD15, CT47B1, MCHR2, SSU72L6, USH1G, OR5V1, SSX4B, H2AC11, DMRTA2, LELP1, CRYGC, GNGT1, TRIM10, KRTAP29-1, OR4B1, ADCYAP1, GJB3, TMOD4, GLYATL3, UGT1A10, LAMP3, CHRNA4, MBD3L2B, TAAR6, TGM5, UGT1A5, HOXD13, NOTUM, XAGE1A, KRTAP19-4, OR4K3, SSUH2, FTMT, CALHM3, OR5L2, ZSCAN10, C10orf120, DPPA2, HTR6, VGF, OR4K5, OR5D14, PLEK2, CDT1, OR6X1, DLX2, MT1HL1, SLC22A24, SERPINA2, ALX1, ZPLD1, PRMT8, BPIFC, NKX2-6, KRTAP13-2, FUT3, NEURL1, C2orf66, ATP2B3, CPXCR1, ORC6, CHRNB4, CCL11, LHFPL7, SOX2, MORN3, PNLDC1, FOXA2, KRTAP2-2, OR6Y1, FOXL3, SPANXN1, SACK1D, CCDC150, DYTN, OCSTAMP, C19orf67, FAM81A, HCRTR2, GNG13, COX7B2, OR2M3, OR52A1, NICOL1, KRT76, SPANXN2, OR8U1, H2AC12, SMCO2, FDCSP, AMDHD1, IQCM, TSPYL6, BCAN, SPRR2A, NR1H4, KRTAP4-3, PSRC1, WFDC1, SPACA1, P2RX2, IFNA4, MUC13, MC5R, MORC1, VSX1, KRT9, OR8K5, ODAD2, OR4A16, CGB1, TRIM55, RIPPLY2, GAGE12J, CCL20, SPINK6, PRSS41, DCAF4L2, PRAC2, MATN4, PRR23B, OLIG3, NDC80, HTR1E, CDH16, OR4F21, PANX2, OR1M1, HLA-G, CA10, IL9R, KRTAP4-7, TAS2R39, MUC4, SCN1A, H1-5, UBE2U, MROH5, OR4S1, H1-8, OR51D1, IL12RB2, KCTD14, ACE2, MT1H, KIF26B, CDHR1, NPFFR2, OR6Q1, LCN9, TRIM49B, CLNK, KRTAP10-11, SPATA31G1, OCA2, DLK1, ECE2, ADAM2, CTAG1A, GC, OR11L1, TGFBR3L, H4C2, GRIN2A, SLC6A17, KRTAP4-8, MOBP, CALML5, ATOH1, CT83, NTSR1, OR5AN1, LBX1, FOLR3, KRTAP9-1, RUMY2, CCL25, OR4D11, GABRA1, BSPH1, MT4, LHFPL5, HTR1A, CAMP, HES2, RTP3, DKK1, FSD1, IFNA16, NLRP11, MAGEB6, E2F7, LYPD8, TACR3, VXN, SCGB1D4, OR4F5, MMD2, LOC102724971, FBN3, GARIN3, MIOX, LCE2C, FOXP3, PAX1, PPP1R2C, SYNGR4, PSAPL1, NPIPA8, NT5C1B-RDH14, NEIL3, OVCH1, TNFRSF18, OR5J2, SPP1, SPATA31D3, PHOX2A, ATP6V1C2, RAD51, GALR2, KLHDC7B, IL36G, GTSF1, CAPN6, MYBL1, GJA8, C1QTNF8, ANHX, ZNF729, PCDH15, REM2, KCNV1, UPK1B, H1-1, EN1, KRTAP20-2, OR2B6, CES5A, ZFR2, KRTAP10-1, GRIN2D, KLK6, SLC23A1, PTPN7, DGAT2L6, KRTAP22-2, NTSR2, RNF113B, PROKR2, ADAM18, GPR55, OR4C3, PAGE5, ZNF695, STK31, OR10C1, PLPPR5, IZUMO1R, MRGPRG, TRPM5, TEKTL1, PRR20A, HTR3A, CLEC2L, OLFM3, SUSD5, KCNH2, RBM46, OR5M10, SNAP91, UBD, SLC5A12, TCL1A, KCNQ2, OAS2, ELFN2, LKAAEAR1, CDX1, TYMS, CELA3A, OR2T6, MEX3A, OR51Q1, IFNA17, ACTRT2, PRDM13, SSX2, OR6K2, RARRES1, IVL, SLC16A3, ZIC4, NXPH1, PSORS1C2, VCAM1, CSMD2, FCRLA, CELF3, TNFRSF9, SHOC1, ACTL6B, MYT1L, ADAM7, NEFH, BUB1, IL3, SSX7, ACOD1, H3C12, H2BC1, MUC5AC, HMMR, CYP2A13, FEZF2, CDCA5, TAS2R13, IFNK, DEFB107B, SOST, MAS1, OR8D2, OR2Y1, FAM3D, CDSN, H2BC3, DLX6, GAD1, OR6C75, BLID, KRTAP7-1, KRTAP2-1, PWWP4, VSX2, IQCF6, KRTAP6-3, DNAH3, MMP10, IL1A, MEIOC, OR6N2, CRABP1, ENTPD8, OR10G2, PRR7, NAA11, KCNK12, SIX3, OR6S1, TAS2R3, H2AC17, GPX5, MTNR1A, TUBB4A, KCNK10, OR6C70, SFRP5, CEND1, PCDH10, OR56A5, KIAA1549L, USP17L17, EPPIN-WFDC6, OR9Q2, VCX2, NPAP1, OR2D2, PLAC1, CDH7, COL11A2, PRB1, LUZP4, KRTAP22-1, WDR87, ABCA13, MND1, YJEFN3, IL26, NTMT2, SCGB3A2, GJE1, H2BC26, CCDC179, TEX11, RHBG, ERVH48-1, CDY2A, KCNMB2, OR10K1, STAP1, OR52E2, PRAMEF17, DEFA4, L1TD1, PAH, GPR158, CDC20, BRSK2, MS4A13, TRIM49, HPDL, OR6A2, PGK2, RGR, UMOD, CABP2, SPRR4, ERVV-2, HSFY2, MCM10, SST, SLC6A12, SPATA3, KRTAP10-5, OR5B3, KRTAP6-1, SLC26A7, NKX6-1, CNDP1, ICAM5, CFAP65, TMEM92, FGF4, ZBTB8B, GPR32, OR2J1, CAPN14, TRIM51, NGB, KRTAP5-10, OR2T34, NIBAN3, SHISAL1, H1-6, MAGEA12, RASL11B, OR9Q1, KIAA1755, SPRR2B, BYSL, SLC32A1, KIF4A, PDIA2, TEDC2, SPZ1, SORCS3, GK2, SOX8, HTR3B, OR2AG1, MAGEA8, H2AC13, TRIM48, RSPO2, LEFTY1, USP17L10, GDF5, CEACAM7, KRTAP8-1, CMTM5, CLEC7A, RENBP, KRTAP4-2, GLDC, RXFP1, CT45A10, BTBD17, CCR7, FADS6, STXBP5L, MAGED4B, LCE1F, OR5D18, POU4F1, TCHH, PRSS1, CTCFL, FEV, TAAR8, GCG, TOP2A, ZIC5, CD1B, KIF11, WNT6, RIMS2, OR2J2, NCR2, ANKRD62, BCL2L14, NEUROD4, GABRA5, ZAR1, SLC17A3, RGS4, FOXC2, CALR3, OR10G7, CERS1, PRAMEF13, OIP5, LRIT1, ZG16B, OR2AT4, TCF24, TM4SF4, ADGRG7, OR2B2, LCE2B, SACK1C, CACNG5, CYP2B6, OR10S1, SIX2, SMR3A, IFNA14, SP6, OR2J3, TMEM215, ZNF716, GAL3ST3, MS4A5, TMPRSS4, SHISA7, S100A2, AIPL1, KHDC3L, TMEM40, MGAT5B, TIGIT, LCE1C, TTK, CDCA2, CTNNA2, C10orf67, SERPINB4, NANOS2, FBXO43, POU5F1B, GJA3, E2F2, EDDM3A, TMEM229A, TNIP3, IL17REL, TFAP2D, ACSL6, RLN3, ISX, KRT72, SNPH, DIPK1C, IGFL3, SPATA31A3, CKAP2L, SPACA7, TMEM74B, TKTL1, MAGEB2, TMEM72, H2AC1, ARTN, SYT8, MAEL, NUF2, ZNF723, CPNE7, HELT, AQP4, HSF5, OR5T3, PPAN-P2RY11, PRY2, DCD, POM121L2, LBP, KRTAP10-6, ASCL4, MMP3, OR13D1, TEX55, KIFC1, SCT, FOXL2, KRTAP12-3, IL11, KRT28, CCKBR, CD207, ZBP1, LCE1D, PRB4, CT45A5, IGF2BP1, CCNA2, ASB18, CENPE, TRIM71, H4C6, PRR20E, OR2T27, CD79A, B4GALNT2, TBC1D26, PACSIN1, NKX1-2, SHD, AWAT2, OR5AC2, RIIAD1, TGM1, DMP1, KCNA10, HOXD12, ADARB2, RHCE, PIMREG, ACTL8, GHRL, MINAR2, SPIB, GREP1, DEUP1, SPANXD, HCN4, UPK3B, CXCL8, OPRPN, GPC2, PASD1, TEX19, CLEC4D, BNIP5, HYAL4, ENTHD1, ATP1A3, BPI, H2AB3, PAX4, PRSS55, TMCO5A, ISL1, DNAH11, CENPVL1, RLBP1, CTXN2, FNDC7, KISS1, TRIM51G, H2AC4, C11orf16, SSTR4, LGALS7B, CLEC4C, HSPA6, TBR1, INA, SPATA31D4, TRIM49C, XAGE5, CLSPN, SOX14, H2AC16, TFR2, AMER2, MSGN1, ZPBP2, TAS2R40, SH2D5, CACNA1B, CXCL5, KRT75, PNPLA5, TMEM207, DEFB115, OR2A12, XAGE3, KRTAP5-3, KCNJ18, IDO1, CRYBG2, ADAM21, ROPN1, CCR5, OR9G1, MOS, OR5M1, MEIOB, H3C4, KRT84, CCL7, SMR3B, GNG8, MRGPRE, HTR5A, LCE1A, OR8I2, PRAMEF10, KRTAP1-1, SPRR1A, NKAIN4, SOHLH1, KRT34, UGT1A1, GARIN5B, EFCAB10, DMRTB1, GBX2, ADAD1, TAAR1, CLEC20A, HNF1B, KRTAP11-1, GOLGA6L6, DBX1, TRIP13, AURKB, ATP2B2, AVPR1B, LIPK, POM121L12, KRT6A, IGLL1, LCE2D, TLE7, TAF11L14, OR4D2, ORM2, SLC34A3, FAM9A, TAFA3, PTTG2, CAGE1, KRTAP21-1, OR56A4, SSX1, CYP11B2, C11orf87, H2AB1, POU2AF1, OR2M5, ZBBX, TAF7L, NOG, IL38, SPANXN3, FOXQ1, INSRR, NAT16, OR7E24, MCEMP1, DEFB135, TAS2R30, CRHR1, ST18
